Paper: PMC7040170
Gene lists read by software from the paper's tables and supplementary files (Rummagene). Names were converted to human gene symbols, whatever the organism studied; row order is not kept.

Column: fonc-10-00162.nxml--Gene_symbol
Caption: those with gene expression levels which could be measured using IHC (RNA-seq counts >150) (**Table 2**)  Study cohort with respective statistical features derived from Cox proportional hazard models and selected antibodies with corresponding optimized antibody dilution factors for immunohistochemistry (IHC) analysisABCA12ARPC2CCT5CECR1CENPICHEK1DDX24ESRRGFOXM1GNB1KCTD10KIF15KIF23KIF26BKNTC1MTGR1MUC15NSD2NUP155PARPBPPDE4DIPPIK3CARIMBP2RPL13ARPL37SETD3SMYD2TRIOZDHHC2
Genes (29): ABCA12, ADA2, ARPC2, CBFA2T2, CCT5, CENPI, CHEK1, DDX24, ESRRG, FOXM1, GNB1, KCTD10, KIF15, KIF23, KIF26B, KNTC1, MUC15, NSD2, NUP155, PARPBP, PDE4DIP, PIK3CA, RIMBP2, RPL13A, RPL37, SETD3, SMYD2, TRIO, ZDHHC2
